Paper: PMC5139036
Gene lists read by software from the paper's tables and supplementary files (Rummagene). Names were converted to human gene symbols, whatever the organism studied; row order is not kept.

Column: 12859_2016_1393_MOESM3_ESM.docx-2-Table_S3_Discoveries_of_the_IMVT_by_controlling_FDR_below_0_1_1
Genes (48): ALDH5A1, ANK1, AP3D1, ARHGAP22, ASXL2, CDC42EP2, CDH6, CERS4, CGB7, CHUK, COL6A2, CSHL1, CSNK1E, CUL5, CUL7, DDX3X, DNAH2, E2F1, ELF5, ELMO2, FBXL2, GCGR, GOLGA2, GPR15, ITGB1BP2, JMJD7, MFAP3L, MLXIP, MSANTD2, MYH11, N4BP2L1, NPAS1, OVOL1, P3H3, PCDH1, PRRX2, RBMY1J, RDH5, SBF1, SEC22B, SENP7, SLC18A3, SLC27A5, SOCS3, SPTB, SYT5, WDR18, ZNF79
